Source: Rummagene, which extracts columns of genes from supplementary tables. Genes are given as human symbols even where the study used another organism, and not in the table's order.

Genes (7): MMP7, MMP3, CCL4, CX3CL1, CCL2, IL18, CCL3
Column: 12967_2024_Article_5781.nxml-Table_2-Unnamed_0

Paper: PMC11550518
